Gene lists read by software from the paper's tables and supplementary files (Rummagene). Names were converted to human gene symbols, whatever the organism studied; row order is not kept.

Genes (215): ACVR1, ACVR1B, ACVR2A, AJUBA, AKT1, ALB, AMER1, APC, ARHGAP35, ARID1A, ARID1B, ARID2, ARID5B, ASXL1, ATM, ATP1B1, ATRX, AXIN1, AXIN2, B2M, BAP1, BCLAF1, BCOR, BMPR2, BRAF, BRCA1, BRCA2, BRD7, C3orf70, CARD11, CASP8, CBFB, CCND1, CD58, CD70, CD79B, CDH1, CDH10, CDK12, CDK4, CDKN1A, CDKN1B, CDKN2C, CHD4, CIC, CMTR2, CREBBP, CSDE1, CTCF, CTNNB1, CUL3, CUX1, CYLD, DDX3X, DNMT3A, EEF1A1, EGFR, EIF1AX, ELF3, EP300, EPAS1, EPHA2, EPS8, ERBB2, ERBB3, ERCC2, FAT1, FBXW7, FGFR2, FGFR3, FLT3, FOSL2, FOXA1, FOXA2, FOXQ1, FUBP1, GAGE12J, GATA2, GATA3, GNA11, GNA13, GNAQ, GNAS, GPS2, GTF2I, H1-2, H1-4, H2BC5, H3C2, HLA-A, HLA-B, HLA-C, HNF1A, HOXB3, HRAS, IDH1, IDH2, IL6ST, ING1, IRF4, JAK1, KANSL1, KDM5C, KDM6A, KEAP1, KIT, KLF5, KMT2A, KMT2B, KMT2C, KMT2D, KRAS, KRT5, LATS2, LZTR1, MAP2K4, MAP2K7, MAP3K1, MAX, MED23, MEN1, MET, MGA, MLH1, MSH2, MTOR, MUC6, MYD88, NCOR1, NF1, NF2, NFE2L2, NIPBL, NOTCH1, NOTCH2, NPM1, NRAS, NSD1, OR4N2, PBRM1, PCBP1, PDYN, PHF6, PIK3CA, PIK3R1, POU2AF1, PPM1D, PPP2R1A, PPP6C, PRKAR1A, PSG4, PSIP1, PTCH1, PTEN, PTPN11, QKI, RAC1, RASA1, RB1, RBM10, RET, RHOA, RHOB, RNF43, RPL22, RPL5, RPS6KA3, RREB1, RUNX1, RXRA, SETBP1, SETD2, SF3B1, SGK1, SMAD2, SMAD4, SMARCA4, SMARCB1, SMO, SMTNL2, SOCS1, SOX17, SOX9, SPEN, SPOP, SRSF2, STAG2, STAT3, STK11, TBL1XR1, TBX3, TCF12, TCF7L2, TENT4B, TG, TGFBR2, TGIF1, TOP2A, TP53, TSC1, TSC2, U2AF1, UPF3A, VHL, WHR1, ZBTB20, ZBTB7B, ZFHX3, ZFP36L1, ZFP36L2, ZFX, ZMYM3, ZNF750, ZNF800, ZNRF3
Column: 41586_2022_4738_MOESM10_ESM.xlsx-SNV_indel_driver_gene_assocs-gene
Caption: association between TP53 mutations and multiple copy number signatures (Fig. 4a and Supplementary Table **8**)  Associations with driver gene alterations, Li–Fraumeni data inputs and outputs, RPE1 TP53 mutant cell line data inputs and outputs

Genes (85): AKT2, AKT3, ALK, AMER1, APC, APOBEC3B, ARHGEF10, ARHGEF10L, ARID1A, ATM, AXIN1, BAZ1A, BIRC3, BRCA1, BRCA2, CASP3, CASP9, CCNC, CCNE1, CDKN2A, CDKN2C, CPEB3, DCC, DROSHA, EGFR, ERBB2, ERG, FANCA, FANCC, FANCD2, FBXO11, FBXW7, FLT4, GPC3, GPC5, GRM3, IGF2BP2, IKZF1, JUN, KAT6A, KDM6A, LARP4B, LATS2, LEPROTL1, LMO1, LRP1B, MAP2K4, MDM2, MDM4, MEN1, MGMT, MITF, MLH1, MSH2, MYC, MYCL, MYCN, N4BP2, NF1, NF2, NKX2-1, NSD3, NTRK1, PAX5, PBRM1, PPM1D, PRDM1, PTEN, PTPRD, RAD17, RAF1, RB1, REL, RFWD3, SMAD4, SMARCB1, SOX2, SOX21, STK11, SUFU, TNFAIP3, TSC1, TSC2, VHL, WT1
Column: 41586_2022_4738_MOESM10_ESM.xlsx-CN_driver_gene_assocs-gene

Paper: PMC9242861
